Paper: PMC4223156
Source: Rummagene, which extracts columns of genes from supplementary tables. Genes are given as human symbols even where the study used another organism, and not in the table's order.

Column: 13059_2014_Article_478.pdf-7-Gene
Genes (21): ATE1, CBLN3, CHORDC1, CMA1, CTSG, EBF2, FOLH1, GRM3, GZMB, GZMH, KHNYN, MKKS, NAALAD2, NOVA1, NSMCE4A, NYNRIN, SDR39U1, STXBP6, TACC2, TRIM49, TRIM64
